Source: Rummagene, which extracts columns of genes from supplementary tables. Genes are given as human symbols even where the study used another organism, and not in the table's order.

Genes (10): CX3CR1, CD86, P2RY12, TLR3, P2RY6, IGF1, IL6, MRC1, TLR2, TLR4
Column: 10571_2022_Article_1193.nxml--Genes
Caption: to measure mRNA expression. After mild trypsinization, microglia were cultured for 48 h with DMEM/F**1**  Primers for RT-PCRβ-actinTNF-αIL-6IL-1βiNOSCD86IGF1CD206Arg1TLR2TLR3TLR4P2Y6P2Y12CX3CR1

Paper: PMC9813073
